Paper: PMC4538815 (part 1 of 3)
Gene lists read by software from the paper's tables and supplementary files (Rummagene). Names were converted to human gene symbols, whatever the organism studied; row order is not kept.

Column: supp_gkv608_nar-00656-h-2015-File010.xlsx-SharedExpressedInAll95-ensembl_gene_id
Caption: SUPPLEMENTARY DATA
Genes (1001): ABCA2, ABCA3, ABCA7, ABCA8, ABCB6, ABCC1, ABCC9, ABHD17C, ABHD6, ACAA2, ACACB, ACSS3, ACTG2, ACVRL1, ADAP2, ADARB1, ADAT2, ADGRG6, ADGRL2, ADGRL4, ADM, ADPRH, AFAP1, AFAP1L2, AGFG2, AIF1L, AIFM2, AK9, AKNA, AKR1C1, ALDH16A1, ALDH1A3, ALDH4A1, ALOX5, ALPL, AMIGO1, AMOT, AMPD3, ANGPTL1, ANKAR, ANKMY1, ANKRD26, ANKRD49, ANKRD52, ANO8, ANPEP, ANTKMT, ANXA1, ANXA2, ANXA3, AOAH, AOC3, AP5B1, APBB1, APCDD1, APOD, APOL6, APOLD1, ARAP3, ARHGAP19, ARHGAP25, ARHGAP30, ARHGAP42, ARHGAP5, ARHGAP6, ARHGEF15, ARMC9, ARVCF, ASAP2, ASAP3, ASRGL1, ASTN2, ATAT1, ATF5, ATG4A, ATP7A, ATP8A1, ATP8B1, ATRIP, ATXN7, AUTS2, B3GALT6, B3GLCT, B3GNT9, B4GALT6, BAG2, BASP1, BBS12, BBS5, BBS9, BCAS4, BCL2, BCL3, BCL9, BCOR, BEX2, BHLHE41, BICC1, BICRA, BMPR2, BORCS6, BPGM, BRCC3, BRMS1L, BTBD9, BTN3A2, C11orf96, C15orf61, C1orf54, C2, C3, C3AR1, C3orf18, C4orf46, C7, C8orf58, CA5B, CABLES1, CABLES2, CACNA2D1, CALML4, CAMKMT, CASP6, CASP8, CASTOR1, CAVIN3, CBFA2T3, CBS, CCDC112, CCDC122, CCDC125, CCDC127, CCDC134, CCDC71L, CCDC85C, CCSAP, CD163, CD248, CD52, CD53, CD93, CDC14A, CDC42BPA, CDC42EP5, CDH11, CDKN2D, CEBPB, CENPN, CEP131, CEP295, CEP85L, CEP97, CHAF1A, CHD3, CHIC1, CHRDL1, CHST11, CHST12, CHST14, CIDEB, CIITA, CIMAP1B, CISH, CKAP2, CKS2, CLHC1, CLIC2, CLIP1, CLIP2, CLIP3, CLPB, CMBL, CMKLR1, CMPK2, CMTM4, CNP, CNTLN, COIL, COL12A1, COL14A1, COL16A1, COL18A1, COL27A1, COL3A1, COL4A1, COMMD3-BMI1, COX7A1, COXFA4L2, CPEB3, CPED1, CPNE8, CRAMP1, CRTC1, CWF19L2, CYP2U1, CYP7B1, CYTH4, CYTIP, CYYR1, DAPK1, DBF4, DCLRE1C, DDHD1, DECR2, DEF6, DERL3, DES, DGKQ, DHODH, DIPK1A, DISP1, DLG4, DNAJB5, DNAJC15, DNALI1, DNLZ, DOCK10, DOCK2, DOCK5, DOK1, DOT1L, DSP, DSTYK, DTD2, DTX4, DUS2, DUSP10, DUSP18, DYNLT2B, DYSF, E2F3, EAF2, ECT2, EEF1B2, EEPD1, EFCAB7, EFHC1, EHD3, EHHADH, EIF4A2, EMB, EMCN, EMILIN1, EMILIN2, ENDOG, ENO2, ENTPD1, ENTPD7, ENTREP3, EPB41L4A, EPHB4, EPM2A, ERI1, ERO1B, ESF1, ETV5, EVC, EVI2A, EXOG, F13A1, F8, FABP5, FAM117B, FAM131A, FAM133B, FAM13C, FAM185A, FAM20A, FAM216A, FAM217B, FAM227B, FAM229B, FAM43A, FAM53B, FAM89A, FBXL5, FBXL7, FBXL8, FBXO17, FBXO32, FBXW9, FGD3, FGD6, FIGNL1, FITM2, FKBP1B, FKBPL, FLI1, FLRT2, FLT1, FLT3LG, FMNL1, FMO4, FMOD, FN1, FOSB, FOXK1, FOXO4, FRS3, FUNDC1, FUZ, FXYD1, FYB1, GABBR1, GALM, GALNT7, GAS7, GATA2, GBP1, GBP3, GBP4, GCAT, GCH1, GDPGP1, GHR, GIMAP2, GIMAP8, GIN1, GJA1, GLCCI1, GLIS3, GLMN, GMIP, GMPR, GNB4, GNG7, GPAM, GPAT3, GPATCH11, GPC1, GPR146, GPR160, GPR180, GPR183, GSAP, GSE1, GSTCD, GTF2IRD1, GUCY1A1, GULP1, H2BC4, HAAO, HAUS5, HBEGF, HCK, HCST, HDAC4, HELZ2, HEXIM2, HFE, HHEX, HIVEP2, HLA-DOA, HLA-DQB1, HLF, HMGN4, HOMER2, HSPA2, HSPB6, HSPG2, HVCN1, HYLS1, IBA57, ICAM3, ICOSLG, IFI30, IFI44L, IFIT1, IFIT3, IFT140, IGF1R, IGFLR1, IKZF2, IKZF4, IL10RA, IL18BP, IL1R1, INO80C, INPP4B, INPP5D, INPP5F, INTS12, INTS2, INTU, IQCE, IQGAP2, IQSEC2, IRAG1, IRAG2, IRF8, IRS1, ISG20L2, ITGA9, ITGAM, ITIH5, ITPKB, ITPRIP, KATNAL1, KAZN, KBTBD3, KCNAB2, KCNMA1, KCNQ1, KCTD1, KCTD21, KDM1A, KDM6B, KIAA0040, KIAA0513, KIAA0753, KIF22, KIF9, KLC4, KLF12, KLF9, KLHDC1, KLHL26, KMT2B, KPNA5, KRABD3, KREMEN1, KRT18, L2HGDH, LAMA2, LARP6, LATS2, LDLR, LDLRAD3, LDOC1, LFNG, LIG4, LIMD1, LLGL2, LMLN, LOXL1, LRP3, LRP5, LRR1, LRRC27, LRRC37A3, LRRC61, LRRC75B, LRRC8C, LRRK2, LSP1, LUM, LY96, LYNX1, LYSMD4, LYVE1, MACIR, MAF, MAFF, MAGI3, MALL, MAML2, MAML3, MAOB, MAP1B, MAP2K6, MAP3K8, MAP7D3, MAPKBP1, MBLAC2, MBNL3, MBOAT1, MCUB, MEAK7, MECOM, MED27, MEST, METAP1D, METRN, METTL18, METTL25, MFAP4, MGAT5, MICAL1, MICU3, MID1, MIEF2, MIER2, MISO1, MMACHC, MMP15, MNT, MR1, MS4A4A, MT2A, MTARC1, MTFP1, MTHFD1L, MTMR11, MX2, MYO10, MYO1F, N4BP2, NASP, NAV2, NBEAL2, NCAPD3, NCF2, NCF4, NCKAP1L, NDOR1, NDUFS1, NEDD4, NEMP1, NEMP2, NEU3, NFATC2, NFKB2, NHSL3, NLE1, NLRX1, NOD1, NOS3, NPHP4, NPNT, NQO1, NR2F1, NR4A2, NRP1, NRP2, NRSN2, NSUN4, NT5DC2, NTN4, NUDT6, NUDT8, NUP155, NUP210, NYNRIN, OAS2, OAS3, ODF2, OPLAH, OSBPL10, OSBPL3, OSMR, OTUD3, OXCT1, PACC1, PAICS, PALM, PAPLN, PAQR8, PARM1, PARP11, PARS2, PCYOX1L, PDE1A, PDE4A, PDE4B, PDE4D, PDE9A, PDGFA, PDGFD, PDGFRA, PDIA5, PDSS1, PECR, PEG10, PELI3, PER3, PET100, PGGT1B, PHACTR2, PHETA1, PHF19, PHKA2, PHKG2, PHOSPHO2, PIGA, PIK3AP1, PIK3R2, PIR, PLCB1, PLCB2, PLEK, PLEKHA5, PLEKHA8, PLEKHG5, PLEKHM3, PLLP, PLXNA3, PLXNB1, PMEPA1, PMS2, POLA1, POLA2, PORCN, POU2F1, PPARG, PPCDC, PPM1L, PPP1R13L, PPP1R14A, PPP1R3B, PPP1R3C, PRICKLE1, PRICKLE2, PRKAR1B, PRKAR2B, PRKG1, PRR5L, PRRG1, PRRT1, PRTFDC1, PRUNE2, PSD4, PTGDS, PTK7, PTP4A3, PTPDC1, PTPN13, PTPN21, PTPRE, PTPRJ, PYCARD, PYCR3, PYGO2, QPCT, QPRT, RAB11FIP2, RAB11FIP4, RAB23, RAB3D, RABGEF1, RAD9A, RAP2C, RARG, RASA1, RASAL2, RASD1, RASGRP2, RASGRP3, RASIP1, RASL12, RAVER2, RBKS, RBM38, RBM47, RBM48, RBMS2, RBMS3, RCAN3, RCN3, RCSD1, RDH10, RELL1, RENBP, RFC4, RFX2, RFXAP, RGL3, RGS1, RGS14, RGS16, RHEB, RHOBTB2, RHOQ, RIC8B, RILPL1, RIPOR2, RNASE4, RNASE6, RNASEL, RNF122, RNF125, RNF144A, RNF144B, RNF215, RNF217, RNF5, ROBO1, RPP25, RPS10-NUDT3, RPS28, RPS6KA1, RTL10, RTL8B, RTN2, RTTN, RUNX1, RWDD2A, S1PR1, S1PR3, SAMD9L, SCAMP5, SEC31A, SEC31B, SEC61A2, SEMA3F, SEMA4A, SEMA5A, SEMA6D, SEPTIN4, SEPTIN8, SERPINE1, SFR1, SFXN2, SFXN5, SGMS2, SGTB, SH3BP1, SH3PXD2B, SH3TC1, SHC1, SHC2, SHE, SHF, SHLD1, SIPA1L3, SLA, SLAIN1, SLC16A1, SLC16A2, SLC16A3, SLC16A7, SLC22A17, SLC24A1, SLC25A12, SLC25A27, SLC25A43, SLC26A2, SLC2A10, SLC30A4, SLC31A2, SLC35B4, SLC35D4, SLC36A1, SLC38A1, SLC38A6, SLC39A4, SLC43A2, SLC45A4, SLC67A2, SLC6A6, SLC6A8, SLC7A1, SLC7A2, SLC7A6, SLC9A9, SLC9B2, SLF1, SLFN11, SMAGP, SMARCD3, SMO, SMOC2, SNAI2, SNCG, SNX10, SNX29, SOCS3, SOCS5, SOD3, SORBS1, SP140L, SPATA6, SPCS2, SPDL1, SPINDOC, SPNS2, SPOCK2, SPON2, SPRY4, SPTLC3, SRD5A1, SSX2IP, ST3GAL2, STEAP4, STMN3, STPG1, STXBP6, SULF1, SUSD1, SYBU, SYDE1, SYK, SYNGAP1, SYNGR1, SYNJ2, SYTL4, TACC2, TAF5, TAF6L, TBC1D16, TBC1D2, TBC1D24, TBC1D8B, TBL2, TBX3, TBXAS1, TCEANC2, TCF7L1, TCIM, TCTN2, TDRKH, TEK, TENT5C, TES, TESC, TESK2, THAP2, THAP9, THBS2, TICAM1, TIFA, TIGD6, TIGD7, TIMM8A, TLNRD1, TLR4, TM4SF18, TM6SF1, TM7SF2, TMCO4, TMEM106A, TMEM117, TMEM120B, TMEM164, TMEM176A, TMEM186, TMEM201, TMEM216, TMEM231, TMEM273, TMEM35B, TMEM44, TMEM86A, TMEM88, TMEM91, TMOD1, TMTC1, TMTC2, TNC, TNFAIP2, TNFRSF1B, TNIK, TP53I3, TPBG, TPK1, TPST2, TRIM14, TRIM62, TRMT10A, TRMT10B, TRPS1, TSEN2, TSKU, TSPYL5, TTC39B, TTLL3, TTLL5, TTYH2, TUSC1, TWNK, TXNRD3, TYMP, UAP1L1, UBTD1, UNC5B, UQCC3, UQCC5, USP31, UVSSA, VAMP1, VANGL1, VASN, VAV3, VCAN, VMAC, VPS33B, VSIG4, VSTM4, WAS, WASF1, WDPCP, WDR12, WDR26, WDR27, YBX1, YDJC, ZBED11, ZBED4, ZBTB10, ZBTB16, ZBTB26, ZBTB3, ZBTB34, ZBTB39, ZBTB40, ZBTB45, ZBTB46, ZBTB7B, ZBTB8A, ZC3H12A, ZC3H6, ZC4H2, ZCCHC2, ZDBF2, ZDHHC1, ZDHHC13, ZDHHC24, ZDHHC8, ZEB1, ZFAND4, ZFHX3, ZFP1, ZFP3, ZFP30, ZFP41, ZFYVE28, ZKSCAN3, ZKSCAN4, ZMAT1, ZNF100, ZNF14, ZNF142, ZNF155, ZNF17, ZNF180, ZNF184, ZNF205, ZNF219, ZNF222, ZNF23, ZNF234, ZNF25, ZNF273, ZNF283, ZNF319, ZNF320, ZNF324, ZNF34, ZNF343, ZNF354A, ZNF415, ZNF418, ZNF420, ZNF426, ZNF43, ZNF430, ZNF431, ZNF45, ZNF48, ZNF514, ZNF518B, ZNF528, ZNF532, ZNF540, ZNF552, ZNF554, ZNF555, ZNF557, ZNF564, ZNF566, ZNF579, ZNF585B, ZNF593, ZNF599, ZNF605, ZNF611, ZNF614, ZNF619, ZNF626, ZNF629, ZNF646, ZNF669, ZNF674, ZNF684, ZNF69, ZNF703, ZNF704, ZNF707, ZNF737, ZNF74, ZNF749, ZNF763, ZNF77, ZNF772, ZNF778, ZNF783, ZNF784, ZNF789, ZNF79, ZNF808, ZNF821, ZNF823, ZNF836, ZNF841, ZNF844, ZNF845, ZNF846, ZNF85, ZNF92, ZRSR2, ZSCAN31, ZSWIM1

Column: supp_gkv608_nar-00656-h-2015-File010.xlsx-SharedExpressedInAll95-hgnc_symbol
Caption: SUPPLEMENTARY DATA
Genes (1010): ABCA2, ABCA3, ABCA7, ABCA8, ABCB6, ABCC1, ABCC9, ABHD17C, ABHD6, ACAA2, ACACB, ACSS3, ACTG2, ACVRL1, ADAP2, ADARB1, ADAT2, ADGRG6, ADGRL2, ADGRL4, ADM, ADPRH, AFAP1, AFAP1L2, AGFG2, AIF1L, AIFM2, AK9, AKNA, AKR1C1, ALDH16A1, ALDH1A3, ALDH4A1, ALOX5, ALPL, AMIGO1, AMOT, AMPD3, ANGPTL1, ANKAR, ANKMY1, ANKRD26, ANKRD49, ANKRD52, ANO8, ANPEP, ANTKMT, ANXA1, ANXA2, ANXA3, AOAH, AOC3, AP5B1, APBB1, APCDD1, APOD, APOL6, APOLD1, ARAP3, ARHGAP19, ARHGAP25, ARHGAP30, ARHGAP42, ARHGAP5, ARHGAP6, ARHGEF15, ARMC9, ARVCF, ASAP2, ASAP3, ASRGL1, ASTN2, ATAT1, ATF5, ATG4A, ATP7A, ATP8A1, ATP8B1, ATRIP, ATXN7, AUTS2, B3GALT6, B3GLCT, B3GNT9, B4GALT6, BAG2, BASP1, BBS12, BBS5, BBS9, BCAS4, BCL2, BCL3, BCL9, BCOR, BEX2, BHLHE41, BICC1, BICRA, BMPR2, BORCS6, BPGM, BRCC3, BRMS1L, BTBD9, BTN3A2, C11orf96, C15orf61, C1orf54, C2, C3, C3AR1, C3orf18, C4orf46, C7, C8orf58, CA5B, CABLES1, CABLES2, CACNA2D1, CALML4, CAMKMT, CASP6, CASP8, CASTOR1, CAVIN3, CBFA2T3, CBS, CCDC112, CCDC122, CCDC125, CCDC127, CCDC134, CCDC71L, CCDC85C, CCSAP, CD163, CD248, CD52, CD53, CD93, CDC14A, CDC42BPA, CDC42EP5, CDH11, CDKN2D, CEBPB, CENPN, CEP295, CEP85L, CEP97, CHAF1A, CHD3, CHIC1, CHRDL1, CHST11, CHST12, CHST14, CIDEB, CIITA, CIMAP1B, CISH, CKAP2, CKS2, CLHC1, CLIC2, CLIP1, CLIP2, CLIP3, CLPB, CMBL, CMKLR1, CMPK2, CMTM4, CNP, CNTLN, COIL, COL12A1, COL14A1, COL16A1, COL18A1, COL27A1, COL3A1, COL4A1, COMMD3-BMI1, COX7A1, COXFA4L2, CPEB3, CPED1, CPNE8, CRAMP1, CRTC1, CRYBG3, CWF19L2, CYP2U1, CYP7B1, CYTH4, CYTIP, CYYR1, DAPK1, DBF4, DCLRE1C, DDHD1, DECR2, DEF6, DERL3, DES, DGKQ, DHODH, DHRS11, DIPK1A, DISP1, DLG4, DNAJB5, DNAJC15, DNALI1, DNLZ, DOCK10, DOCK2, DOCK5, DOK1, DOT1L, DSP, DSTYK, DTD2, DTX4, DUS2, DUSP10, DUSP18, DYNLT2B, DYSF, E2F3, EAF2, ECT2, EEF1B2, EEPD1, EFCAB7, EFHC1, EHD3, EHHADH, EIF4A2, EMB, EMCN, EMILIN1, EMILIN2, ENDOG, ENO2, ENTPD1, ENTPD7, ENTREP3, EPB41L4A, EPHB4, EPM2A, ERI1, ERO1B, ESF1, ETV5, EVC, EVI2A, EXOG, F13A1, F8, FABP5, FAM117B, FAM131A, FAM133B, FAM13C, FAM185A, FAM20A, FAM216A, FAM217B, FAM227B, FAM229B, FAM43A, FAM53B, FAM89A, FBXL5, FBXL7, FBXL8, FBXO17, FBXO32, FBXW9, FGD3, FGD6, FIGNL1, FITM2, FKBP1B, FKBPL, FLI1, FLRT2, FLT1, FLT3LG, FMNL1, FMO4, FMOD, FN1, FOSB, FOXK1, FOXO4, FRS3, FUNDC1, FUZ, FXYD1, FYB1, GABBR1, GALM, GALNT7, GAS7, GATA2, GBP1, GBP3, GBP4, GCAT, GCH1, GDPGP1, GHR, GIMAP2, GIMAP8, GIN1, GJA1, GLCCI1, GLIS3, GLMN, GMIP, GMPR, GNB4, GNG7, GPAM, GPATCH11, GPC1, GPR146, GPR160, GPR180, GPR183, GSAP, GSE1, GSTCD, GTF2IRD1, GUCY1A1, GULP1, HAAO, HAUS5, HBEGF, HCK, HCST, HDAC4, HELZ2, HEXIM2, HFE, HHEX, HIVEP2, HLA-DOA, HLA-DQB1, HLF, HMGN4, HOMER2, HSPA2, HSPB6, HSPG2, HVCN1, HYLS1, IBA57, ICAM3, ICOSLG, IFI30, IFI44L, IFIT1, IFIT3, IFT140, IGF1R, IGFLR1, IKZF2, IKZF4, IL10RA, IL18BP, IL1R1, INO80C, INPP4B, INPP5D, INPP5F, INTS12, INTS2, INTU, IQCE, IQGAP2, IQSEC2, IRAG1, IRAG2, IRF8, IRS1, ISG20L2, ITGA9, ITGAM, ITIH5, ITPKB, ITPRIP, KATNAL1, KAZN, KBTBD3, KCNAB2, KCNMA1, KCNQ1, KCTD1, KCTD21, KDM1A, KDM6B, KIAA0040, KIAA0513, KIAA0753, KIF22, KIF9, KLC4, KLF12, KLF9, KLHDC1, KLHL26, KMT2B, KPNA5, KRABD3, KREMEN1, KRT18, L2HGDH, LAMA2, LARP6, LATS2, LDLR, LDLRAD3, LDOC1, LFNG, LIG4, LIMD1, LLGL2, LMLN, LOXL1, LRP3, LRP5, LRR1, LRRC27, LRRC37A3, LRRC61, LRRC75B, LRRC8C, LRRK2, LSP1, LUM, LY96, LYNX1, LYSMD4, LYVE1, MACIR, MAF, MAFF, MAGI3, MALL, MAML2, MAML3, MAOB, MAP1B, MAP2K6, MAP3K8, MAP7D3, MAPKBP1, MBLAC2, MBNL3, MBOAT1, MCUB, MEAK7, MECOM, MED27, MEST, METAP1D, METRN, METTL18, METTL25, MFAP4, MGAT5, MICAL1, MICU3, MID1, MIEF2, MIER2, MISO1, MMACHC, MMP15, MNT, MR1, MRM1, MRPL45, MS4A4A, MT2A, MTARC1, MTFP1, MTHFD1L, MTMR11, MX2, MYO10, MYO1F, N4BP2, NASP, NATD1, NAV2, NBEAL2, NCAPD3, NCF2, NCF4, NCKAP1L, NDOR1, NDUFS1, NEDD4, NEMP1, NEMP2, NEU3, NFATC2, NFKB2, NHSL3, NLE1, NLRX1, NOD1, NOS3, NPHP4, NPNT, NQO1, NR2F1, NR4A2, NRP1, NRP2, NRSN2, NSUN4, NT5DC2, NTN4, NUDT18, NUDT6, NUDT8, NUP155, NUP210, NYNRIN, OAS2, OAS3, ODF2, OPLAH, OSBPL10, OSBPL3, OSMR, OTUD3, OXCT1, PACC1, PAICS, PALM, PAPLN, PAQR8, PARM1, PARP11, PARS2, PCYOX1L, PDE1A, PDE4A, PDE4B, PDE4D, PDE9A, PDGFA, PDGFD, PDGFRA, PDIA5, PDSS1, PECR, PEG10, PELI3, PER3, PET100, PGBD3, PGGT1B, PHACTR2, PHETA1, PHF19, PHKA2, PHKG2, PHOSPHO2, PIGA, PIK3AP1, PIK3R2, PIR, PLCB1, PLCB2, PLEK, PLEKHA5, PLEKHA8, PLEKHG5, PLEKHM3, PLLP, PLXNA3, PLXNB1, PMEPA1, PMS2, POLA1, POLA2, POM121C, PORCN, POU2F1, PPARG, PPCDC, PPM1L, PPP1R13L, PPP1R14A, PPP1R3B, PPP1R3C, PRICKLE1, PRICKLE2, PRICKLE4, PRKAR1B, PRKAR2B, PRKG1, PRR5L, PRRG1, PRRT1, PRTFDC1, PRUNE2, PSD4, PTGDS, PTK7, PTP4A3, PTPDC1, PTPN13, PTPN21, PTPRE, PTPRJ, PYCARD, PYCR3, PYGO2, QPCT, QPRT, RAB11FIP2, RAB11FIP4, RAB23, RAB3D, RABGEF1, RAD9A, RAP2C, RARG, RASA1, RASAL2, RASD1, RASGRP2, RASGRP3, RASIP1, RASL12, RASSF5, RAVER2, RBKS, RBM38, RBM47, RBM48, RBMS2, RBMS3, RCAN3, RCN3, RCSD1, RDH10, RELL1, RENBP, RFC4, RFX2, RFXAP, RGL3, RGS1, RGS14, RGS16, RHEB, RHOBTB2, RHOQ, RIC8B, RILPL1, RIPOR2, RNASE4, RNASE6, RNASEL, RNF122, RNF125, RNF144A, RNF144B, RNF215, RNF217, RNF5, ROBO1, RPP25, RPS10-NUDT3, RPS28, RPS6KA1, RTL10, RTL8B, RTN2, RTTN, RUNX1, RWDD2A, S1PR1, S1PR3, SAMD9L, SCAMP5, SEC31A, SEC31B, SEC61A2, SEMA3F, SEMA4A, SEMA5A, SEMA6D, SEPTIN4, SEPTIN8, SERPINE1, SFR1, SFXN2, SFXN5, SGMS2, SGTB, SH3BP1, SH3PXD2B, SH3TC1, SHC1, SHC2, SHE, SHF, SHLD1, SIPA1L3, SLA, SLAIN1, SLC16A1, SLC16A2, SLC16A3, SLC16A7, SLC22A17, SLC24A1, SLC25A12, SLC25A27, SLC25A43, SLC26A2, SLC2A10, SLC30A4, SLC31A2, SLC35B4, SLC35D4, SLC36A1, SLC38A1, SLC38A6, SLC39A4, SLC43A2, SLC45A4, SLC67A2, SLC6A6, SLC6A8, SLC7A1, SLC7A2, SLC7A6, SLC9A9, SLC9B2, SLF1, SLFN11, SMAGP, SMARCD3, SMO, SMOC2, SNAI2, SNCG, SNX10, SNX29, SOCS3, SOCS5, SOCS7, SOD3, SORBS1, SP140L, SPATA6, SPCS2, SPDL1, SPINDOC, SPNS2, SPOCK2, SPON2, SPRY4, SPTLC3, SRD5A1, SSX2IP, ST3GAL2, STEAP4, STMN3, STPG1, STXBP6, SULF1, SUSD1, SYBU, SYDE1, SYK, SYNGAP1, SYNGR1, SYNJ2, SYTL4, TACC2, TAF5, TAF6L, TBC1D16, TBC1D2, TBC1D24, TBC1D8B, TBL2, TBX3, TBXAS1, TCEANC2, TCF7L1, TCIM, TCTN2, TDRKH, TEK, TENT5C, TES, TESC, TESK2, THAP2, THAP9, THBS2, TICAM1, TIFA, TIGD6, TIGD7, TIMM8A, TLNRD1, TLR4, TM4SF18, TM6SF1, TM7SF2, TMCO4, TMEM106A, TMEM117, TMEM120B, TMEM164, TMEM176A, TMEM186, TMEM201, TMEM216, TMEM231, TMEM273, TMEM35B, TMEM44, TMEM86A, TMEM88, TMEM91, TMOD1, TMTC1, TMTC2, TNC, TNFAIP2, TNFRSF1B, TNIK, TP53I3, TPBG, TPK1, TPST2, TRIM14, TRIM62, TRMT10A, TRMT10B, TRPS1, TSEN2, TSKU, TSPYL5, TTC39B, TTLL3, TTLL5, TTYH2, TUSC1, TXNRD3, TYMP, UAP1L1, UBTD1, UNC5B, UQCC3, UQCC5, USP31, UVSSA, VAMP1, VANGL1, VASN, VAV3, VCAN, VMAC, VPS33B, VSIG4, VSTM4, WAS, WASF1, WDPCP, WDR12, WDR26, WDR27, YBX1, YDJC, ZBED11, ZBED4, ZBTB10, ZBTB16, ZBTB26, ZBTB3, ZBTB34, ZBTB39, ZBTB40, ZBTB45, ZBTB46, ZBTB7B, ZBTB8A, ZC3H12A, ZC3H6, ZC4H2, ZCCHC2, ZCCHC3, ZDBF2, ZDHHC1, ZDHHC13, ZDHHC24, ZDHHC8, ZEB1, ZFAND4, ZFHX3, ZFP1, ZFP3, ZFP30, ZFP41, ZFYVE28, ZKSCAN3, ZKSCAN4, ZMAT1, ZNF100, ZNF14, ZNF142, ZNF155, ZNF17, ZNF180, ZNF184, ZNF2, ZNF205, ZNF219, ZNF222, ZNF23, ZNF234, ZNF25, ZNF273, ZNF283, ZNF319, ZNF320, ZNF324, ZNF34, ZNF343, ZNF354A, ZNF415, ZNF418, ZNF420, ZNF426, ZNF43, ZNF430, ZNF431, ZNF45, ZNF48, ZNF514, ZNF518B, ZNF528, ZNF532, ZNF540, ZNF552, ZNF554, ZNF555, ZNF557, ZNF564, ZNF566, ZNF579, ZNF585B, ZNF593, ZNF599, ZNF605, ZNF611, ZNF614, ZNF619, ZNF626, ZNF629, ZNF646, ZNF669, ZNF674, ZNF684, ZNF69, ZNF703, ZNF704, ZNF707, ZNF737, ZNF74, ZNF749, ZNF763, ZNF77, ZNF772, ZNF778, ZNF783, ZNF784, ZNF789, ZNF79, ZNF808, ZNF821, ZNF823, ZNF836, ZNF841, ZNF844, ZNF845, ZNF846, ZNF85, ZNF92, ZRSR2, ZSCAN31, ZSWIM1

Column: supp_gkv608_nar-00656-h-2015-File010.xlsx-ExpressedInAll_FANTOMonly-ensembl_gene_id
Caption: SUPPLEMENTARY DATA
Genes (429): A4GALT, ABCB9, ABCC4, ABHD14A-ACY1, ABI3, ABTB2, ACKR1, ADAT3, ADGRE2, ADH1B, ADRA2A, AFG2A, AKAP19, AKNAD1, AMIGO3, AMMECR1, ANKHD1-EIF4EBP3, ANKRD23, ANO7, APBB1IP, APOBEC3D, ARAP2, ARHGEF26, ARID3A, ARL4C, ARMC2, ARMH4, ARPC4-TTLL3, ASAH2B, ATF7-NPFF, ATP5MF-PTCD1, B3GNT7, BACH2, BARD1, BBC3, BCAT1, BCL2L2-PABPN1, BICD1, BMAL2, BTBD8, BTK, C11orf71, C7orf25, C8orf88, C9, CA13, CASP10, CCDC85B, CCSER1, CDKL3, CDKL5, CDNF, CDO1, CDR2L, CDYL2, CEBPA, CENPA, CENPP, CENPS-CORT, CEP135, CEP152, CEP170B, CES1, CFAP298-TCP10L, CFAP418, CFD, CH25H, CHST3, CHURC1-FNTB, CITED4, CKLF-CMTM1, CLCN5, CLDN11, CMTM8, CORO2B, CORO7-PAM16, CREB3L1, CREB5, CSPG4, CST7, CTH, CTTNBP2, CTU1, CXCL2, DAB1, DCLRE1B, DIPK2B, DNAJC25-GNG10, DOCK8, DOHH, DSEL, DUSP19, DUSP8, ECE2, ECHDC3, EDIL3, EFNA3, EFNA4, EFNA4-EFNA3, EGR3, ELOVL6, ENPP5, EPHA3, EPHB6, ERAP2, EVA1B, F10, FAM110A, FAM110B, FAM120C, FAM234B, FANCE, FBP1, FBXL15, FBXL18, FBXO36, FEM1A, FGD1, FIGN, FLVCR1, FMC1-LUC7L2, FMN1, FPGT-TNNI3K, FSD1L, FTCDNL1, FUT4, FUT5, FXYD6-FXYD2, FZD5, G0S2, GALNT15, GAS1, GBGT1, GCNT2, GIMAP1, GIPC2, GNB1L, GPR4, GPRIN3, GPSM1, GRK4, GSTM5, H1-3, H1-4, H2AC11, H2AC13, H2AC20, H2AC21, H2AC7, H2BC11, H2BC13, H2BC15, H3C12, H3C4, H4C16, H4C3, H4C8, HACD1, HACD4, HAVCR2, HES4, HGF, HIC1, HIF3A, HK2, HLA-DQA2, HS3ST1, HSD11B1L, HSPE1-MOB4, HYAL1, HYAL3, HYPK, IER5L, IL27RA, IL4I1, INKA2, IRAK1BP1, IRAK2, IRAK3, ITGA4, ITGAX, JCAD, JMJD7, KBTBD11, KCNE4, KCNK6, KCNMB4, KIAA0825, KIAA1958, KIF26A, KIF27, KLF15, KLF16, KLHL11, LIN7A, LITAF, LPAR5, LTC4S, LYL1, MAGI2, MAMDC2, MANEAL, MARCHF1, MARCHF3, MB21D2, MET, MGAT2, MINDY4, MMS22L, MOB3B, MPP3, MPZL2, MRGPRF, MROH8, MRPL30, MS4A14, MT1G, MT1M, MYORG, MYPOP, NACA2, NCS1, NDUFC2-KCTD14, NEDD8-MDP1, NICOL1, NINJ2, NOCT, NOS1AP, NOVA2, NOXA1, NPHP1, NPR1, NR4A3, NRARP, NRN1, NRROS, NRXN2, NT5DC3, NTRK2, OLFML2B, OPHN1, P2RY6, PAG1, PAIP2B, PARD6B, PARD6G, PCDH18, PCDHGA9, PCDHGB6, PCSK5, PCSK6, PDE3A, PDE3B, PDF, PDXP, PEDS1-UBE2V1, PEX39, PGAP4, PGM2L1, PHACTR1, PIWIL4, PLEKHF1, PMF1-BGLAP, POC1B-GALNT4, POLN, POLR1G, POMK, POP1, PPAN-P2RY11, PPARGC1B, PPP1R16B, PRDM1, PREX2, PRKCB, PRKD1, PRKN, PROX1, PTGS1, PTPN14, RAB43, RARB, RBL1, RBM14-RBM4, RFX3, RHOF, RINL, RNF103-CHMP3, RNF180, RNF24, RPGRIP1L, RPL36A-HNRNPH2, RSPO3, RTN4RL2, RUNX2, S1PR2, SAC3D1, SACS, SALL2, SAMSN1, SASH3, SCAI, SEMA3C, SEMA6B, SEMA6C, SENP8, SFMBT2, SFT2D3, SHLD3, SHROOM4, SIX5, SLC5A3, SLC60A2, SLC68A1, SLC7A5, SLC8A1, SLC9A7, SLCO4A1, SLX4IP, SLX9, SMAD5, SMOC1, SOBP, SOCS1, SOX17, SOX18, SOX6, SOX7, SPACA9, SPAG1, SPATC1L, SPESP1, SPIN4, SPN, SRGAP1, SRGAP3, SRRM5, ST20-MTHFS, ST6GALNAC2, ST6GALNAC3, ST8SIA4, STARD8, STIMATE-MUSTN1, STON1, STON1-GTF2A1L, STXBP4, SUGCT, SUSD2, SVEP1, SYCP2L, TBX2, TEAD4, TENM3, THRB, TICAM2, TIGD5, TIPE2, TLN2, TLR9, TMC8, TMED7-TICAM2, TMEM160, TMEM170B, TMEM238, TMPPE, TNFRSF10D, TNFSF12-TNFSF13, TNNI3K, TOR4A, TOX2, TPGS1, TREX2, TRNP1, TRPC1, TRPM2, TSGA10, TUFT1, UBE2S, URGCP-MRPS24, VAV1, VLDLR, WIPF3, ZBTB20, ZC3HAV1L, ZFP82, ZFPM1, ZFPM2, ZKSCAN2, ZKSCAN7, ZNF107, ZNF154, ZNF177, ZNF230, ZNF280C, ZNF324B, ZNF341, ZNF416, ZNF433, ZNF460, ZNF467, ZNF483, ZNF484, ZNF486, ZNF490, ZNF503, ZNF543, ZNF547, ZNF559-ZNF177, ZNF563, ZNF569, ZNF573, ZNF607, ZNF625, ZNF628, ZNF682, ZNF696, ZNF697, ZNF70, ZNF709, ZNF71, ZNF736, ZNF771, ZNF792, ZNF805, ZNF81, ZNF852, ZNF865, ZNHIT2, ZNRF3, ZSWIM5

Column: supp_gkv608_nar-00656-h-2015-File010.xlsx-ExpressedInAll_FANTOMonly-hgnc_symbol
Caption: SUPPLEMENTARY DATA
Genes (469): A4GALT, ABCB9, ABCC4, ABHD14A-ACY1, ABI3, ABTB2, ACKR1, ADAT3, ADGRE2, ADH1B, ADRA2A, AFG2A, AKAP19, AKNAD1, AMIGO3, AMMECR1, ANKHD1-EIF4EBP3, ANKRD23, ANO7, APBB1IP, APOBEC3D, ARAP2, ARHGEF26, ARID3A, ARL4C, ARMC2, ARMH4, ARPC4-TTLL3, ASAH2B, ATP5MF-PTCD1, B3GNT7, BACH2, BARD1, BBC3, BCAT1, BCL2L2-PABPN1, BICD1, BMAL2, BTBD8, BTK, C11orf71, C7orf25, C8orf44-SGK3, C8orf88, C9, CA13, CASP10, CCDC85B, CCL5, CCSER1, CDKL3, CDKL5, CDNF, CDO1, CDR2L, CDYL2, CEBPA, CENPA, CENPP, CENPS-CORT, CEP135, CEP152, CEP170B, CES1, CFAP418, CFD, CH25H, CHST3, CHURC1-FNTB, CITED4, CKLF-CMTM1, CLCN5, CLDN11, CLN3, CMTM8, CORO2B, CORO7-PAM16, CREB3L1, CREB5, CRIP1, CSPG4, CST7, CTH, CTTNBP2, CTU1, CXCL2, DAB1, DACH1, DCAF8, DCLRE1B, DIPK2B, DNAJC25-GNG10, DOCK8, DOHH, DSEL, DUSP19, DUSP8, ECE2, ECHDC3, EDIL3, EFNA3, EFNA4, EGR3, ELOVL6, ENPP5, EPHA3, EPHB6, ERAP2, EVA1B, F10, FAM110A, FAM110B, FAM120C, FAM234B, FANCE, FBP1, FBXL15, FBXL18, FBXO36, FEM1A, FGD1, FIGN, FLVCR1, FMN1, FPGT-TNNI3K, FSD1L, FTCDNL1, FUT4, FUT5, FXYD6-FXYD2, FZD5, G0S2, GALNT15, GALT, GAS1, GBGT1, GCNT2, GIMAP1, GIPC2, GNB1L, GPR4, GPRIN3, GPSM1, GRK4, GSTM5, H1-3, H1-4, H2AC11, H2AC12, H2AC13, H2AC15, H2AC16, H2AC17, H2AC20, H2AC21, H2AC4, H2AC7, H2AC8, H2BC11, H2BC13, H2BC14, H2BC15, H2BC3, H3C10, H3C12, H3C2, H3C4, H3C7, H4C1, H4C16, H4C2, H4C3, H4C4, H4C5, H4C6, H4C8, HACD1, HACD4, HAVCR2, HES4, HGF, HIC1, HIF3A, HK2, HLA-DQA2, HS3ST1, HSD11B1L, HSPE1-MOB4, HYAL1, HYAL3, HYPK, IER3IP1, IER5L, IL27RA, IL4I1, INKA2, IRAK1BP1, IRAK2, IRAK3, ITGA4, ITGAX, JCAD, JMJD7, KBTBD11, KCNE4, KCNK6, KCNMB4, KIAA0825, KIAA1958, KIF26A, KIF27, KLF15, KLF16, KLHL11, KRABD2, LIN7A, LITAF, LPAR5, LTC4S, LUC7L2, LYL1, MAGI2, MAMDC2, MANEAL, MARCHF1, MARCHF3, MB21D2, MEF2B, MET, MGAT2, MICOS10-NBL1, MINDY4, MMS22L, MOB3B, MPP3, MPZL2, MRGPRF, MROH8, MRPL30, MS4A14, MT1G, MT1M, MYORG, MYPOP, NACA2, NCS1, NDUFA7, NDUFC2-KCTD14, NEDD8-MDP1, NICOL1, NINJ2, NOCT, NOS1AP, NOVA2, NOXA1, NPHP1, NPR1, NR4A3, NRARP, NRN1, NRROS, NRXN2, NT5DC3, NTRK2, OLFML2B, OPHN1, P2RY6, PAG1, PAIP2B, PARD6B, PARD6G, PCDH18, PCDHGA9, PCDHGB6, PCSK5, PCSK6, PDE3A, PDE3B, PDF, PDXP, PEDS1-UBE2V1, PEX39, PGAP4, PGM2L1, PHACTR1, PIK3R2, PIWIL4, PLEKHF1, PMF1-BGLAP, POC1B-GALNT4, POLN, POLR1G, POMK, POP1, PPAN-P2RY11, PPARGC1B, PPP1R16B, PRAG1, PRDM1, PREX2, PRKCB, PRKD1, PRKN, PRORP, PROX1, PSMA1, PTGS1, PTPN14, RAB43, RARB, RBL1, RBM14-RBM4, RFX3, RHOF, RINL, RNF103-CHMP3, RNF180, RNF24, RPGRIP1L, RPL36A-HNRNPH2, RSPO3, RTN4RL2, RUNX2, S1PR2, SAC3D1, SACS, SALL2, SAMSN1, SASH3, SCAI, SDHD, SEMA3C, SEMA6B, SEMA6C, SENP8, SFMBT2, SFT2D3, SHLD3, SHROOM4, SIX5, SLC25A10, SLC5A3, SLC60A2, SLC68A1, SLC7A5, SLC8A1, SLC9A7, SLCO4A1, SLX4IP, SLX9, SMAD5, SMOC1, SOBP, SOCS1, SOX17, SOX18, SOX6, SOX7, SPACA9, SPAG1, SPATC1L, SPESP1, SPIN4, SPN, SRGAP1, SRGAP3, SRRM5, ST20-MTHFS, ST6GALNAC2, ST6GALNAC3, ST8SIA4, STARD8, STIMATE-MUSTN1, STON1, STON1-GTF2A1L, STXBP4, SUGCT, SUSD2, SVEP1, SYCP2L, TAP2, TAS2R14, TBX2, TEAD4, TENM3, THRB, TICAM2, TIGD5, TIMM10B, TIPE2, TLN2, TLR9, TMC8, TMED7-TICAM2, TMEM160, TMEM170B, TMEM238, TMPPE, TNFRSF10D, TNFSF12-TNFSF13, TNNI3K, TOR4A, TOX2, TPGS1, TREX2, TRNP1, TRPC1, TRPM2, TRPV1, TSGA10, TSPAN7, TUFT1, UBE2S, UQCR11, URGCP-MRPS24, VAV1, VLDLR, WIPF3, ZBTB20, ZC3HAV1L, ZFP41, ZFP82, ZFPM1, ZFPM2, ZKSCAN2, ZKSCAN7, ZNF107, ZNF154, ZNF230, ZNF280C, ZNF324B, ZNF341, ZNF416, ZNF433, ZNF460, ZNF467, ZNF483, ZNF484, ZNF486, ZNF490, ZNF503, ZNF543, ZNF547, ZNF559-ZNF177, ZNF563, ZNF569, ZNF573, ZNF607, ZNF625, ZNF628, ZNF682, ZNF696, ZNF697, ZNF70, ZNF709, ZNF71, ZNF727, ZNF736, ZNF763, ZNF771, ZNF792, ZNF8, ZNF805, ZNF81, ZNF852, ZNF865, ZNHIT2, ZNRF3, ZSWIM5
